Gene lists read by software from the paper's tables and supplementary files (Rummagene). Names were converted to human gene symbols, whatever the organism studied; row order is not kept.

Genes (13): CCNB1 CCND1 CCNE1 CDKN1A CDKN1B CSF2 FOS FOXQ1 NOS2 PTGS2 TGFB1 TNF XIAP
Column: nihms-2100299.nxml-Table_2-HuR_Target_mRNA_1

Paper: PMC12341429
